Paper: PMC10000275 (part 1 of 4)
Source: Rummagene, which extracts columns of genes from supplementary tables. Genes are given as human symbols even where the study used another organism, and not in the table's order.

Column: AGM2-6-35-s006.xlsx-hsa-miR-129-2-3p-target_symbol
Caption: three age groups is in Figure S4 and corresponding targets are included in Table **S7**  Table S7  Click here for additional data file
Genes (1142): ABCC5, ABCG4, ABI3BP, ABITRAM, ABLIM3, ABRAXAS2, ACACA, ACAD8, ACADM, ACAP2, ACAT2, ACLY, ACSL1, ACTB, ACTR6, ADAM11, ADAM22, ADAMTS1, ADARB1, ADCY1, ADD1, ADD2, ADO, ADPRH, ADRA2C, AEBP2, AGO2, AGPAT1, AGPAT4, AGPS, AHCYL1, AIF1L, AK4, AKAP12, AKAP19, AKAP3, AKT1S1, ALKBH1, AMBRA1, AMFR, AMIGO3, AMOTL1, ANK1, ANKDD1A, ANKRD18A, ANKRD52, ANKRD53, ANKS6, ANTXR2, AP3M1, APBA1, APH1B, AQP4, ARAP2, ARF3, ARF5, ARHGEF1, ARL6, ARNT, ARPC5L, ARRB1, ASB7, ASIC1, ASPH, ATG4B, ATP2B4, ATP5MC3, ATXN7L3B, AZIN1, B4GALT3, BAALC, BABAM2, BACC1, BACE1, BAG3, BAIAP3, BBS2, BCAS1, BCL2L2, BCL6, BCL7A, BDKRB2, BDP1, BEAN1, BEND4, BEST2, BHLHE40, BICC1, BIRC6, BMP1, BMP2K, BMPER, BMPR2, BNC2, BNIP3L, BNIP5, BORA, BRF2, BRK1, BRWD1, BSN, BSND, BTAF1, BTRC, BZW1, C12orf76, C17orf75, C1orf141, C5orf63, CA5B, CA7, CACFD1, CACHD1, CACNA1D, CACNA1E, CACNA1I, CACNB1, CACNB4, CACNG8, CADM1, CALCOCO2, CALML4, CALN1, CAMK2B, CAMKK2, CAMLG, CAMSAP2, CAMTA1, CAMTA2, CAPZA1, CARTPT, CASC3, CASKIN1, CASZ1, CBFA2T2, CBFB, CBL, CBLN2, CBX6, CCDC102B, CCDC184, CCDC186, CCDC3, CCDC34, CCDC47, CCDC9B, CCKBR, CCM2L, CCNJ, CCNT1, CCNT2, CCP110, CDC14A, CDC42BPG, CDCA5, CDCA7L, CDH13, CDH20, CDH23, CDHR1, CDK1, CDK12, CDK5R1, CDKN2B, CDKN2D, CDS1, CDYL2, CECR2, CELF1, CELF2, CELF4, CELF5, CELF6, CEMIP2, CENPB, CEP104, CEP20, CEP63, CEP78, CEP85L, CERS3, CFLAR, CGGBP1, CHML, CHRM2, CHRNA2, CHST14, CHSY3, CHTF8, CIB2, CIDEA, CLASP1, CLCN5, CLDN10, CLEC1B, CNIH1, CNKSR2, CNKSR3, CNOT6, CNOT6L, CNOT8, CNOT9, CNP, CNST, CNTN2, CNTNAP1, COBL, COL24A1, COLGALT2, COPS5, COPS7B, COPS8, COQ3, COX4I1, CPEB1, CPEB3, CPSF2, CREB1, CREB3, CREB5, CREBRF, CREBZF, CRELD1, CRHR1, CRIM1, CRK, CRKL, CRTC2, CSPP1, CSRNP1, CSRP1, CTC1, CTIF, CTNND1, CXCL6, CYP19A1, CYYR1, DAB1, DACT1, DAG1, DAZAP1, DBN1, DCAF10, DCAF7, DCC, DCP2, DCUN1D3, DCX, DDX3X, DDX43, DDX50, DEDD, DEDD2, DENND11, DESI2, DGKI, DIPK1A, DISC1, DIXDC1, DLG2, DLGAP2, DLGAP4, DLK1, DLX1, DMXL1, DNAAF9, DNAJB1, DNAJB5, DNAJC14, DNMT3A, DNMT3B, DNPEP, DOK4, DOLPP1, DORIP1, DPY30, DPYSL5, DSEL, DVL3, DYNLL2, DYNLT3, DYRK3, E2F3, E2F5, E2F7, EBAG9, ECM2, EDC3, EFNA5, EGLN1, EGLN3, EGR1, EIF2AK3, EIF3J, ELAPOR2, ELF4, ELFN2, ELOA, ELOVL1, ELOVL2, ELOVL6, EMD, EMILIN3, EMP1, EMX1, ENOSF1, ENTPD3, ENTPD7, EPB41L1, EPB41L4B, EPB41L5, EPHB2, EPN2, EPS15, ERBIN, ERC2, ERG28, ERI2, ERLIN2, ESPL1, ETV5, EXOC6, EXOC7, EXPH5, EYA2, EZH1, F11R, F5, FAM110B, FAM117B, FAM120AOS, FAM124A, FAM135B, FAM13B, FAM170B, FAM220A, FAM47E-STBD1, FAM89B, FAM8A1, FANCG, FBRS, FBXL17, FBXO30, FBXO33, FBXO36, FBXW11, FBXW2, FDXR, FEM1C, FER, FGF13, FLRT2, FMNL2, FMNL3, FNBP1L, FNDC5, FOXN3, FPR3, FRMD3, FRMPD4, FRS2, FRYL, FST, FSTL1, FTO, FURIN, FUT4, FUT8, FUT9, FXN, FYCO1, FZD10, GABBR2, GABRA1, GABRG1, GALNT17, GALNT5, GALNTL5, GBP5, GCC1, GCHFR, GCM1, GDAP2, GDF5, GFRA1, GINS3, GJA1, GJB3, GLIPR1L2, GLRA2, GLYCTK, GMFB, GNA13, GNAI2, GNAQ, GNPTAB, GNRHR, GOLM2, GOLPH3L, GOLT1B, GOPC, GPATCH2, GPC1, GPD1L, GPM6B, GPR137C, GPR3, GPR75, GPRIN2, GRAMD1B, GRAMD2A, GRIK3, GRIK4, GRIN2A, GRIN2D, GRIPAP1, GRM1, GRM5, GSE1, GSG1L, GSKIP, GSTM2, GTF3C3, GUCY2F, H3-3A, H3-3B, HAS3, HDX, HEATR6, HECTD1, HEY1, HFM1, HIBADH, HIC2, HINT3, HIPK1, HIPK2, HLA-DQA2, HMGCS1, HNRNPA3, HNRNPR, HNRNPU, HOMER2, HOXA10, HOXB8, HPS4, HRK, HS1BP3, HS2ST1, HS3ST2, HSPH1, IFFO1, IFITM10, IGF1R, IGF2BP1, IGF2BP2, IGFBP5, IHO1, IKBKG, IL12B, IL17A, IL17D, IL1R1, IL7R, ILDR2, IRS1, ITCH, ITGB2, ITGB8, ITM2B, ITPR3, JAZF1, JDP2, JPH4, KCNA5, KCNA7, KCNAB2, KCNB1, KCNH6, KCNK10, KCNK13, KCNK9, KCNMA1, KCNQ4, KCTD20, KCTD7, KDM3B, KDM4A, KDM7A, KHK, KIAA1217, KIDINS220, KIF1B, KIF21A, KIF24, KL, KLF12, KLHL13, KLHL20, KLHL28, KLHL9, KMT2A, KMT2C, KMT2D, KPNA4, KRT222, KRT35, L3HYPDH, L3MBTL1, LARGE1, LARGE2, LARP6, LCOR, LHFPL2, LHFPL6, LHX1, LHX4, LHX6, LIFR, LIN7A, LPAR3, LPGAT1, LRP1, LRP1B, LRP6, LRP8, LRRC61, LRRC7, LRRN2, LSAMP, LTA4H, LTBP3, LUC7L3, LZTS1, MAD2L2, MAFG, MAGI1, MAGI3, MAL2, MAP2, MAP2K4, MAP2K6, MAP3K1, MAP3K3, MAP3K9, MAPK1, MAPK10, MAPK3, MAPKBP1, MAPT, MARF1, MARK2, MASP1, MCFD2, MCU, ME1, MECP2, MED1, MED12L, MED13, MEF2A, MEGF9, MEMO1, MFSD6L, MIB1, MIDEAS, MIER3, MIMS2, MINAR1, MINPP1, MISO1, MKI67, MLLT10, MLLT6, MMACHC, MMP16, MN1, MOB1B, MORF4L2, MPZL1, MRPL35, MRPS25, MSH6, MSI1, MSL1, MSRB3, MTF1, MTHFD2L, MTHFR, MTMR10, MTMR11, MTMR12, MUC20, MUC21, MVB12B, MXD1, MYCBPAP, MYEF2, MYO1B, MYRF, N4BP1, NAA30, NABP1, NALF1, NAV3, NCAPD2, NCOA1, NCR3LG1, NDRG2, NDST4, NDUFA11, NDUFAF6, NECTIN1, NEK1, NEO1, NFAM1, NFASC, NFAT5, NFATC2IP, NFE2L1, NFIA, NFIX, NFX1, NISCH, NKAP, NKAPD1, NLN, NMNAT2, NOS1AP, NPTN, NPTXR, NR2C2, NR3C1, NR6A1, NRG1, NRK, NRP1, NSD1, NTM, NTRK2, NUCKS1, NUMBL, NUP98, NXF1, NXPH1, NXPH3, OAZ2, OLFM1, ONECUT2, ORMDL2, OSBP2, OSBPL10, OSBPL3, OTULIN, OXER1, PA2G4, PABPN1, PACRGL, PAFAH1B1, PAG1, PAIP1, PAK2, PAN3, PAPPA, PAQR8, PARD6B, PARP1, PASK, PAXBP1, PBLD, PCBP2, PCBP4, PCLO, PDE10A, PDE4DIP, PDK2, PDLIM2, PDRG1, PEA15, PEDS1, PEDS1-UBE2V1, PELI2, PERP, PEX14, PEX5, PFKFB2, PHC2, PHF20L1, PHF21A, PHTF2, PIGF, PIGS, PIGU, PIK3AP1, PIK3C3, PIK3IP1, PIK3R1, PIKFYVE, PIP4K2B, PIP5K1A, PKDREJ, PKIA, PKIB, PKN2, PKP1, PLCB3, PLCE1, PLCXD3, PLEKHA6, PLEKHB2, PLEKHH3, PLN, PLSCR4, PLXNA4, PLXNB1, PLXNC1, PMEPA1, PNISR, POLG, POLK, POLR1G, POLR2H, POM121, POM121C, PORCN, POTEC, POTED, POTEM, POU2F1, POU2F2, POU5F1B, PPARGC1B, PPFIA1, PPIL2, PPM1D, PPP1R14C, PPP2R5E, PPP6C, PPWD1, PRDM2, PRDM5, PREP, PREX2, PRKAA1, PRKAA2, PRKAB2, PRKAR2A, PRKCB, PRKCE, PROP1, PROSER2, PRPF39, PRR30, PSAPL1, PTAR1, PTEN, PTGER4, PTPMT1, PTPN1, PTPN20, PTPN3, PTPRT, PXMP4, PYCR1, QRICH1, QRICH2, QSOX1, QTMAN, RAB10, RAB30, RAB31, RAB3GAP2, RAB43, RAB5B, RAB8B, RABIF, RAD54L, RALGAPB, RALGPS2, RAP1B, RAP2A, RAPH1, RASAL2, RASSF4, RB1, RBFOX2, RBFOX3, RBM43, RBM7, RBMS1, RBMS3, RC3H1, RCAN2, RCBTB2, RCHY1, REEP1, RETREG2, RFX3, RFX4, RFX7, RGS12, RGS16, RGS17, RGS9BP, RHBDD3, RHBG, RHOBTB1, RHOU, RIC3, RICTOR, RILPL1, RIMBP2, RIMS1, RIMS3, RIPOR1, RLF, RLIM, RMND5A, RMND5B, RND1, RNF11, RNF145, RNF175, RNF183, RNF34, RNF8, ROBO1, RPAP1, RPGR, RPL22L1, RPL23A, RPL27A, RPP25L, RPS6KB1, RPS6KB2, RPUSD2, RREB1, RRM2B, RRN3, RTN3, RUBCNL, RUNX2, RUNX3, RYBP, S100A9, S100Z, SACS, SAYSD1, SBK1, SCD5, SCN3B, SCN8A, SCNM1, SCNN1A, SDHAF2, SEC14L1, SEC22C, SEC24C, SEC63, SECISBP2, SELENOV, SEMA6B, SERF2, SERPING1, SESTD1, SETBP1, SETD1B, SF1, SF3B3, SH2B1, SH3BGRL2, SH3RF1, SH3TC1, SH3TC2, SHF, SHISA4, SHISA6, SHISA7, SIK2, SINHCAF, SKIDA1, SLAIN2, SLAMF7, SLC12A3, SLC16A14, SLC17A7, SLC18A1, SLC18B1, SLC24A2, SLC25A12, SLC25A25, SLC25A29, SLC2A10, SLC31A1, SLC35E4, SLC35G3, SLC39A1, SLC44A1, SLC46A3, SLC48A1, SLC4A4, SLC5A3, SLC67A2, SLC68A1, SLITRK2, SLITRK4, SLITRK5, SLITRK6, SMAD3, SMAD7, SMARCC2, SMARCD2, SMC1A, SMIM14, SMIM29, SMNDC1, SNAP23, SNRPE, SNTN, SNX13, SNX15, SNX22, SNX25, SNX6, SOCS7, SON, SORCS3, SOX12, SOX4, SPATA2, SPCS3, SPDL1, SPOCK1, SPPL2C, SPRED1, SPRY3, SPRY4, SRGAP2, SRP9, SRPK1, SRSF1, SRSF3, SS18, SS18L1, SSH3, SSX2IP, ST3GAL1, ST8SIA4, STARD4, STAT3, STEAP2, STEAP4, STIM2, STK4, STRADA, STT3B, STUM, STX6, STXBP5L, SUFU, SUPT7L, SVIP, SYNCRIP, SYNGR1, SYNJ2BP, SYT1, SYT2, SYT4, SYTL5, SZRD1, TAF15, TAMALIN, TANC2, TASL, TBC1D22B, TBX2, TCHP, TDRD6, TEAD2, TET3, TEX14, TFAP2B, TFRC, TGM6, TGOLN2, THEMIS, THSD7B, TIAM1, TIPARP, TK2, TLCD5, TLK1, TLR10, TM9SF3, TMCO1, TMED10, TMED8, TMEM100, TMEM129, TMEM132A, TMEM150C, TMEM151B, TMEM161B, TMEM170B, TMEM178B, TMEM181, TMEM218, TMEM221, TMEM229B, TMEM250, TMEM260, TMEM33, TMEM43, TMEM64, TMEM65, TMF1, TNNI1, TNR, TNRC6B, TOMM20, TOP1, TOX2, TP53INP2, TP63, TPK1, TPO, TPRG1, TPRX1, TRABD2B, TRAF3, TRAF4, TRHDE, TRIB1, TRIM27, TRIM66, TRMT61A, TRO, TRPM3, TRPM7, TSNAX, TTLL12, TXLNB, TXLNG, UBAP2L, UBE2V1, UBE2Z, UBIAD1, UBR2, UBR7, UBTD1, UBXN11, UNK, USP13, USP25, USP32, USP6, USP8, USP9X, VANGL2, VAV3, VAX1, VEZT, VPS25, VPS37B, VPS39, VSIG10L, VSTM2A, VSTM2L, VTI1A, WASHC4, WBP1, WDFY4, WDR26, WDR89, WEE1, WFDC13, WNT4, WWC3, WWP1, XKR4, XKR6, XYLT1, XYLT2, YAP1, YES1, YIPF3, YKT6, YTHDC2, ZBBX, ZBTB11, ZBTB12, ZBTB20, ZBTB34, ZBTB37, ZBTB38, ZBTB43, ZBTB44, ZBTB8B, ZCRB1, ZDHHC17, ZDHHC20, ZDHHC24, ZDHHC9, ZFAND6, ZFP90, ZHX2, ZHX3, ZMAT3, ZMYM3, ZNF148, ZNF189, ZNF200, ZNF207, ZNF217, ZNF221, ZNF229, ZNF233, ZNF235, ZNF292, ZNF3, ZNF329, ZNF335, ZNF384, ZNF436, ZNF451, ZNF507, ZNF512B, ZNF516, ZNF518A, ZNF532, ZNF609, ZNF639, ZNF648, ZNF704, ZNF740, ZNF747, ZNF790, ZNF879, ZNRF3, ZSCAN2, ZSCAN30, ZWILCH

Column: AGM2-6-35-s006.xlsx-hsa-miR-129-2-3p-target_ensembl
Caption: three age groups is in Figure S4 and corresponding targets are included in Table **S7**  Table S7  Click here for additional data file
Genes (1141): ABCC5, ABCG4, ABI3BP, ABITRAM, ABLIM3, ABRAXAS2, ACAD8, ACADM, ACAP2, ACAT2, ACLY, ACSL1, ACTB, ACTR6, ADAM11, ADAM22, ADAMTS1, ADARB1, ADCY1, ADD1, ADD2, ADO, ADPRH, ADRA2C, AEBP2, AGO2, AGPAT1, AGPAT4, AGPS, AHCYL1, AIF1L, AK4, AKAP12, AKAP19, AKAP3, AKT1S1, ALKBH1, AMBRA1, AMFR, AMIGO3, AMOTL1, ANK1, ANKDD1A, ANKRD18A, ANKRD52, ANKRD53, ANKS6, ANTXR2, AP3M1, APBA1, APH1B, AQP4, ARAP2, ARF3, ARF5, ARHGEF1, ARL6, ARNT, ARPC5L, ARRB1, ASB7, ASIC1, ASPH, ATG4B, ATP2B4, ATP5MC3, ATXN7L3B, AZIN1, B4GALT3, BAALC, BABAM2, BACC1, BACE1, BAG3, BAIAP3, BBS2, BCAS1, BCL2L2, BCL6, BCL7A, BDKRB2, BDP1, BEAN1, BEND4, BEST2, BHLHE40, BICC1, BIRC6, BMP1, BMP2K, BMPER, BMPR2, BNC2, BNIP3L, BNIP5, BORA, BRF2, BRK1, BRWD1, BSN, BSND, BTAF1, BTRC, BZW1, C12orf76, C17orf75, C1orf141, C5orf63, CA5B, CA7, CACFD1, CACHD1, CACNA1D, CACNA1E, CACNA1I, CACNB1, CACNB4, CACNG8, CADM1, CALCOCO2, CALML4, CALN1, CAMK2B, CAMKK2, CAMLG, CAMSAP2, CAMTA1, CAMTA2, CAPZA1, CARTPT, CASC3, CASKIN1, CASZ1, CBFA2T2, CBFB, CBL, CBLN2, CBX6, CCDC102B, CCDC184, CCDC186, CCDC3, CCDC34, CCDC47, CCDC9B, CCKBR, CCM2L, CCNJ, CCNT1, CCNT2, CCP110, CDC14A, CDC42BPG, CDCA5, CDCA7L, CDH13, CDH20, CDH23, CDHR1, CDK1, CDK12, CDK5R1, CDKN2B, CDKN2D, CDS1, CDYL2, CECR2, CELF1, CELF2, CELF4, CELF5, CELF6, CEMIP2, CENPB, CEP104, CEP20, CEP63, CEP78, CEP85L, CERS3, CFLAR, CGGBP1, CHML, CHRM2, CHRNA2, CHST14, CHSY3, CHTF8, CIB2, CIDEA, CLASP1, CLCN5, CLDN10, CLEC1B, CNIH1, CNKSR2, CNKSR3, CNOT6, CNOT6L, CNOT8, CNOT9, CNP, CNST, CNTN2, CNTNAP1, COBL, COL24A1, COLGALT2, COPS5, COPS7B, COPS8, COQ3, COX4I1, CPEB1, CPEB3, CPSF2, CREB1, CREB3, CREB5, CREBRF, CREBZF, CRELD1, CRHR1, CRIM1, CRK, CRKL, CRTC2, CSPP1, CSRNP1, CSRP1, CTC1, CTIF, CTNND1, CXCL6, CYP19A1, CYYR1, DAB1, DACT1, DAG1, DAZAP1, DBN1, DCAF10, DCAF7, DCC, DCP2, DCUN1D3, DCX, DDX3X, DDX43, DDX50, DEDD, DEDD2, DENND11, DESI2, DGKI, DIPK1A, DISC1, DIXDC1, DLG2, DLGAP2, DLGAP4, DLK1, DLX1, DMXL1, DNAAF9, DNAJB1, DNAJB5, DNAJC14, DNMT3A, DNMT3B, DNPEP, DOK4, DOLPP1, DORIP1, DPY30, DPYSL5, DSEL, DVL3, DYNLL2, DYNLT3, DYRK3, E2F3, E2F5, E2F7, EBAG9, ECM2, EDC3, EFNA5, EGLN1, EGLN3, EGR1, EIF2AK3, EIF3J, ELAPOR2, ELF4, ELFN2, ELOA, ELOVL1, ELOVL2, ELOVL6, EMD, EMILIN3, EMP1, EMX1, ENOSF1, ENTPD3, ENTPD7, EPB41L1, EPB41L4B, EPB41L5, EPHB2, EPN2, EPS15, ERBIN, ERC2, ERG28, ERI2, ERLIN2, ESPL1, ETV5, EXOC6, EXOC7, EXPH5, EYA2, EZH1, F11R, F5, FAM110B, FAM117B, FAM120AOS, FAM124A, FAM135B, FAM13B, FAM170B, FAM220A, FAM89B, FAM8A1, FANCG, FBRS, FBXL17, FBXO30, FBXO33, FBXO36, FBXW11, FBXW2, FDXR, FEM1C, FER, FGF13, FLRT2, FMNL2, FMNL3, FNBP1L, FNDC5, FOXN3, FPR3, FRMD3, FRMPD4, FRS2, FRYL, FST, FSTL1, FTO, FURIN, FUT4, FUT8, FUT9, FXN, FYCO1, FZD10, GABBR2, GABRA1, GABRG1, GALNT17, GALNT5, GALNTL5, GBP5, GCC1, GCHFR, GCM1, GDAP2, GDF5, GFRA1, GINS3, GJA1, GJB3, GLIPR1L2, GLRA2, GLYCTK, GMFB, GNA13, GNAI2, GNAQ, GNPTAB, GNRHR, GOLM2, GOLPH3L, GOLT1B, GOPC, GPATCH2, GPC1, GPD1L, GPM6B, GPR137C, GPR3, GPR75, GPRIN2, GRAMD1B, GRAMD2A, GRIK3, GRIK4, GRIN2A, GRIN2D, GRIPAP1, GRM1, GRM5, GSE1, GSG1L, GSKIP, GSTM2, GTF3C3, GUCY2F, H3-3A, H3-3B, HAS3, HDX, HEATR6, HECTD1, HEY1, HFM1, HIBADH, HIC2, HINT3, HIPK1, HIPK2, HLA-DQA2, HMGCS1, HNRNPA3, HNRNPR, HNRNPU, HOMER2, HOXA10, HOXB8, HPS4, HRK, HS1BP3, HS2ST1, HS3ST2, HSPH1, IFFO1, IFITM10, IGF1R, IGF2BP1, IGF2BP2, IGFBP5, IHO1, IKBKG, IL12B, IL17A, IL17D, IL1R1, IL7R, ILDR2, IRS1, ITCH, ITGB2, ITGB8, ITM2B, ITPR3, JAZF1, JDP2, JPH4, KCNA5, KCNA7, KCNAB2, KCNB1, KCNH6, KCNK10, KCNK13, KCNK9, KCNMA1, KCNQ4, KCTD20, KCTD7, KDM3B, KDM4A, KDM7A, KHK, KIAA1217, KIDINS220, KIF1B, KIF21A, KIF24, KL, KLF12, KLHL13, KLHL20, KLHL28, KLHL9, KMT2A, KMT2C, KMT2D, KPNA4, KRT222, KRT35, L3HYPDH, L3MBTL1, LARGE1, LARGE2, LARP6, LCOR, LHFPL2, LHFPL6, LHX1, LHX4, LHX6, LIFR, LIN7A, LPAR3, LPGAT1, LRP1, LRP1B, LRP6, LRP8, LRRC61, LRRC7, LRRN2, LSAMP, LTA4H, LTBP3, LUC7L3, LZTS1, MAD2L2, MAFG, MAGI1, MAGI3, MAL2, MAP2, MAP2K4, MAP2K6, MAP3K1, MAP3K3, MAP3K9, MAPK1, MAPK10, MAPK3, MAPKBP1, MAPT, MARCHF5, MARF1, MARK2, MASP1, MCFD2, MCU, ME1, MECP2, MED1, MED12L, MED13, MEF2A, MEGF9, MEMO1, MFSD6L, MIB1, MIDEAS, MIER3, MIMS2, MINAR1, MINPP1, MISO1, MKI67, MLLT10, MLLT6, MMACHC, MMP16, MN1, MOB1B, MORF4L2, MPZL1, MRPL35, MRPS25, MSH6, MSI1, MSL1, MSRB3, MTF1, MTHFD2L, MTHFR, MTMR10, MTMR11, MTMR12, MUC20, MUC21, MVB12B, MXD1, MYCBPAP, MYEF2, MYO1B, MYRF, N4BP1, NAA30, NABP1, NALF1, NAV3, NCAPD2, NCOA1, NCR3LG1, NDRG2, NDST4, NDUFA11, NDUFAF6, NECTIN1, NEK1, NEO1, NFAM1, NFASC, NFAT5, NFATC2IP, NFE2L1, NFIA, NFIX, NFX1, NISCH, NKAP, NKAPD1, NLN, NMNAT2, NOS1AP, NPTN, NPTXR, NR2C2, NR3C1, NR6A1, NRG1, NRK, NRP1, NSD1, NTM, NTRK2, NUCKS1, NUMBL, NUP98, NXF1, NXPH1, NXPH3, OAZ2, OLFM1, ONECUT2, ORMDL2, OSBP2, OSBPL10, OSBPL3, OTULIN, OXER1, PA2G4, PABPN1, PACRGL, PAFAH1B1, PAG1, PAIP1, PAK2, PAN3, PAPPA, PAQR8, PARD6B, PARP1, PASK, PAXBP1, PBLD, PCBP2, PCBP4, PCLO, PDE10A, PDE4DIP, PDK2, PDLIM2, PDRG1, PEA15, PEDS1, PEDS1-UBE2V1, PELI2, PERP, PEX14, PEX5, PFKFB2, PHC2, PHF20L1, PHF21A, PHTF2, PIGF, PIGS, PIGU, PIK3AP1, PIK3C3, PIK3IP1, PIK3R1, PIKFYVE, PIP4K2B, PIP5K1A, PKDREJ, PKIA, PKIB, PKN2, PKP1, PLCB3, PLCE1, PLCXD3, PLEKHA6, PLEKHB2, PLEKHH3, PLN, PLPPR2, PLSCR4, PLXNA4, PLXNB1, PLXNC1, PMEPA1, PNISR, POLG, POLK, POLR1G, POLR2H, POM121, POM121C, PORCN, POTEC, POTED, POTEG, POU2F1, POU2F2, POU5F1B, PPARGC1B, PPFIA1, PPIL2, PPM1D, PPP1R14C, PPP2R5E, PPP6C, PPWD1, PRDM2, PRDM5, PREP, PREX2, PRKAA1, PRKAA2, PRKAB2, PRKAR2A, PRKCB, PRKCE, PROP1, PROSER2, PRPF39, PRR30, PSAPL1, PTAR1, PTEN, PTGER4, PTPMT1, PTPN1, PTPN20, PTPN3, PTPRT, PXMP4, PYCR1, QRICH1, QRICH2, QSOX1, QTMAN, RAB10, RAB30, RAB31, RAB3GAP2, RAB43, RAB5B, RAB8B, RABIF, RAD54L, RALGAPB, RALGPS2, RAP1B, RAP2A, RAPH1, RASAL2, RASSF4, RB1, RBFOX2, RBFOX3, RBM43, RBM7, RBMS1, RBMS3, RC3H1, RCAN2, RCBTB2, RCHY1, REEP1, RETREG2, RFX3, RFX4, RFX7, RGS12, RGS16, RGS17, RGS9BP, RHBDD3, RHBG, RHOBTB1, RHOU, RIC3, RICTOR, RILPL1, RIMBP2, RIMS1, RIMS3, RIPOR1, RLF, RLIM, RMND5A, RMND5B, RND1, RNF11, RNF145, RNF175, RNF183, RNF34, RNF8, ROBO1, RPAP1, RPGR, RPL22L1, RPL23A, RPL27A, RPP25L, RPS6KB1, RPS6KB2, RPUSD2, RREB1, RRM2B, RRN3, RTN3, RUBCNL, RUNX2, RUNX3, RYBP, S100A9, S100Z, SACS, SAYSD1, SBK1, SCD5, SCN3B, SCN8A, SCNN1A, SDHAF2, SEC14L1, SEC22C, SEC24C, SEC63, SECISBP2, SELENOV, SEMA6B, SERF2, SERPING1, SESTD1, SETBP1, SETD1B, SF1, SF3B3, SH2B1, SH3BGRL2, SH3RF1, SH3TC1, SH3TC2, SHF, SHISA4, SHISA6, SHISA7, SIK2, SINHCAF, SKIDA1, SLAIN2, SLAMF7, SLC12A3, SLC16A14, SLC17A7, SLC18A1, SLC18B1, SLC24A2, SLC25A12, SLC25A25, SLC25A29, SLC2A10, SLC31A1, SLC35E4, SLC35G3, SLC39A1, SLC44A1, SLC46A3, SLC48A1, SLC4A4, SLC5A3, SLC67A2, SLC68A1, SLITRK4, SLITRK5, SLITRK6, SMAD3, SMAD7, SMARCC2, SMARCD2, SMC1A, SMIM14, SMIM29, SMNDC1, SNAP23, SNRPE, SNTN, SNX13, SNX15, SNX22, SNX25, SNX6, SOCS7, SON, SORCS3, SOX12, SOX4, SPATA2, SPCS3, SPDL1, SPOCK1, SPPL2C, SPRED1, SPRY3, SPRY4, SRGAP2, SRP9, SRPK1, SRSF1, SRSF3, SS18, SS18L1, SSH3, SSX2IP, ST3GAL1, ST8SIA4, STARD4, STAT3, STBD1, STEAP2, STEAP4, STIM2, STK4, STRADA, STT3B, STUM, STX6, STXBP5L, SUFU, SUPT7L, SVIP, SYNCRIP, SYNGR1, SYNJ2BP, SYT1, SYT2, SYT4, SYTL5, SZRD1, TAF15, TAMALIN, TANC2, TASL, TBC1D22B, TBX2, TCHP, TDRD6, TEAD2, TET3, TEX14, TFAP2B, TFRC, TGM6, TGOLN2, THEMIS, THSD7B, TIAM1, TIPARP, TK2, TLCD5, TLK1, TLR10, TM9SF3, TMCO1, TMED10, TMED8, TMEM100, TMEM129, TMEM132A, TMEM150C, TMEM151B, TMEM161B, TMEM170B, TMEM178B, TMEM181, TMEM218, TMEM221, TMEM229B, TMEM250, TMEM260, TMEM33, TMEM43, TMEM64, TMEM65, TMF1, TNNI1, TNR, TNRC6B, TOMM20, TOP1, TOX2, TP53INP2, TP63, TPK1, TPO, TPRG1, TPRX1, TRABD2B, TRAF3, TRAF4, TRHDE, TRIB1, TRIM27, TRIM66, TRMT61A, TRO, TRPM3, TRPM7, TSNAX, TTLL12, TXLNB, TXLNG, UBAP2L, UBE2V1, UBE2Z, UBIAD1, UBR2, UBR7, UBTD1, UBXN11, UNK, USP13, USP25, USP32, USP6, USP8, USP9X, VANGL2, VAV3, VAX1, VEZT, VPS25, VPS37B, VPS39, VSIG10L, VSTM2A, VSTM2L, VTI1A, WASHC4, WBP1, WDFY4, WDR26, WDR89, WEE1, WFDC13, WNT4, WWC3, WWP1, XKR4, XKR6, XYLT1, XYLT2, YAP1, YES1, YIPF3, YKT6, YTHDC2, ZBBX, ZBTB11, ZBTB12, ZBTB20, ZBTB34, ZBTB37, ZBTB38, ZBTB43, ZBTB44, ZBTB8B, ZCRB1, ZDHHC17, ZDHHC20, ZDHHC24, ZDHHC9, ZFAND6, ZFP90, ZHX2, ZHX3, ZMAT3, ZMYM3, ZNF148, ZNF189, ZNF200, ZNF207, ZNF217, ZNF221, ZNF229, ZNF233, ZNF235, ZNF292, ZNF3, ZNF329, ZNF335, ZNF384, ZNF436, ZNF451, ZNF507, ZNF512B, ZNF516, ZNF518A, ZNF532, ZNF609, ZNF639, ZNF648, ZNF704, ZNF740, ZNF747, ZNF790, ZNF879, ZNRF3, ZSCAN2, ZSCAN30, ZWILCH

Column: AGM2-6-35-s006.xlsx-hsa-miR-203b-3p-target_symbol
Caption: three age groups is in Figure S4 and corresponding targets are included in Table **S7**  Table S7  Click here for additional data file
Genes (870): ABCA10, ABCA13, ACAP2, ACBD3, ACER3, ACTR3C, ACVR1, ADAM18, ADAMDEC1, ADAMTS6, ADAT1, ADO, ADRB1, ADRB2, AGBL3, AGXT2, AHNAK, AK4, AKAP1, AKR1E2, ALCAM, ALDH1A2, ALDH1L2, ALDH2, ALMS1, ALOX5, ALOXE3, ANKAR, ANKRD12, ANKRD13A, AOX1, AP1S2, AP3B2, APBB1IP, APC, APLN, AQR, ARFGAP3, ARG2, ARGLU1, ARHGAP32, ARHGAP44, ARHGEF35, ARHGEF37, ARHGEF9, ARID2, ARID4B, ARID5B, ARL10, ARL5B, ASAP2, ASH1L, ASTN2, ASXL3, ATAD2, ATAD2B, ATG12, ATL2, ATP10D, ATP11B, ATP2B3, ATP2C1, ATP6V1H, ATP8A1, ATP8B1, ATPAF1, ATRNL1, ATXN2, ATXN2L, ATXN3, AZIN1, BAALC, BACH2, BAG5, BBS4, BCL2L1, BCL6, BCL9, BCLAF1, BEND2, BEX4, BICD1, BKGD, BMP2, BMPR2, BRCA1, BTG1, BZW1, C10orf88, CACTIN, CACUL1, CADM2, CALM1, CALM3, CAMKV, CAPN14, CAPN6, CARM1, CC2D1A, CCAR1, CCDC122, CCDC138, CCDC178, CCDC198, CCDC47, CCDC82, CCKAR, CCNK, CCNL1, CCPG1, CCSAP, CCSER2, CD164, CD40, CD96, CDKL3, CDKN2AIP, CELF2, CENPA, CENPL, CEP152, CEP192, CERKL, CERS6, CFAP263, CFAP36, CFAP43, CHPT1, CHRM3, CHRNA5, CHRNB4, CHURC1, CIP2A, CISD2, CLCN5, CLDND1, CLOCK, CLP1, CLTCL1, CMC1, CMPK2, CNOT1, CNTN3, CNTROB, COBLL1, COG4, COL4A3, COL6A6, COLGALT2, COMMD2, COMMD6, COPS8, CORIN, COX19, COX7A2L, CPAP, CPM, CREB1, CREB5, CRLS1, CS, CSGALNACT1, CSNK1A1, CTBP2, CTSS, CUL3, CWC25, DAZ3, DAZ4, DAZAP2, DBF4, DCLK1, DCLRE1C, DCTN2, DCUN1D1, DDHD1, DDX39A, DDX3Y, DDX56, DEFA5, DESI2, DHFR2, DHRS1, DLAT, DNAH2, DNAJC2, DNAJC7, DNMT1, DOK6, DORIP1, DPY30, DRG2, DSN1, DST, DSTN, DUSP4, DYNC2H1, DYNC2LI1, DZIP3, EBF1, EDN3, EFR3A, EFR3B, EGR1, EIF2S1, EIF3K, EIF4EBP2, EIF5AL1, ELAVL4, ELF3, ELL2, ELMO2, ELMO3, ELP2, ELP5, EMC4, EMCN, ENPP1, ENTPD4, EPG5, EPHA7, ERC2, ERCC3, ERCC6L, ERCC6L2, ERLIN2, ERO1B, ESRRG, ETNK1, EXOC4, EXOSC8, EXT1, FABP5, FABP6, FAF1, FAM149B1, FAM8A1, FBXL17, FBXO16, FBXO33, FBXW10B, FCRL3, FER, FGF1, FGF13, FHAD1, FHDC1, FHIP2A, FIGN, FKTN, FLG2, FLNA, FLNB, FMC1-LUC7L2, FMN2, FMNL3, FMR1, FNBP4, FNIP2, FOXP1, FOXP2, FRA10AC1, FREM2, FSBP, FSIP2, FST, FUT8, FYB2, GABRA4, GABRB2, GABRB3, GALNT1, GALNT13, GALNT16, GALNT5, GAN, GARIN3, GATAD2B, GCNT1, GEMIN8, GJA5, GK, GLCCI1, GLRA3, GLS2, GLYR1, GM2A, GMEB1, GMNC, GNAQ, GNL1, GOLGA6L4, GOLGA6L6, GOLGA8F, GOLGA8G, GOLGB1, GP2, GPAT2, GPATCH2, GPC4, GPCPD1, GPD1L, GPHRA, GPR61, GPR88, GREB1, GSPT1, GSR, GTF2E1, GTF2H3, GTF2H5, GTF3C4, GUCY2F, GULP1, GXYLT1, HABP4, HACD4, HAT1, HBP1, HDIP1, HERC3, HERC4, HGS, HLA-DPA1, HMMR, HNRNPD, HNRNPDL, HS2ST1, HSD3B2, HSF5, HSPA12A, HYDIN, IFIT3, IL1A, IMPG1, INA, ING3, INO80D, INSYN2A, IPO9, IRAG1, IRAK1BP1, IREB2, IRS2, ITGA7, ITGAV, ITGB1, ITGB1BP1, ITIH5, ITSN2, IYD, JKAMP, JMJD1C, JPH4, KATNAL1, KBTBD2, KCNA4, KCNAB3, KCNH6, KCNMB4, KDM1B, KDM3A, KIAA1958, KIF26B, KIF2A, KIF3A, KITLG, KLB, KLHDC2, KLHL11, KLHL13, KLHL31, KMT2A, KPNA4, KYAT3, LAPTM5, LARP7, LASP1, LCOR, LCORL, LHPP, LHX6, LHX9, LIN7A, LIN7C, LMBRD2, LONP1, LONRF1, LONRF2, LPP, LRIT2, LRP1B, LRRC58, LTB4R, LY6K, LYPLA2, LYRM1, MAGI2, MAGT1, MALT1, MAN1A2, MANF, MAP1B, MAP2K6, MAP3K4, MAP3K9, MAPK14, MAPK1IP1L, MARCKS, MARK3, MBNL1, MBNL2, MBNL3, MCMDC2, MDGA2, MDN1, MED1, MED12L, MED13, MEF2A, MIB1, MIER1, MIER3, MIPOL1, MISO1, MMACHC, MMP16, MNS1, MOB1B, MOK, MON2, MPP4, MRPL50, MSH3, MSRB3, MTERF1, MTF2, MTHFD2, MTPN, MTRR, MUC17, MVP, MYH11, NAA25, NACC2, NASP, NBN, NCAM2, NCAN, NCBP3, NCOA6, NCR3LG1, NDC1, NDUFAF2, NDUFAF4, NECAP1, NEGR1, NEK9, NFAM1, NFAT5, NFIB, NHLRC2, NIPBL, NKTR, NME7, NMUR1, NOG, NOL4, NOPCHAP1, NOVA1, NR1D2, NR3C2, NRCAM, NRG3, NRK, NSL1, NT5DC2, NUCKS1, NUDT3, NUFIP2, NUP54, OAS2, OGA, OGN, ONECUT2, OPCML, OPRK1, OTUD3, OTUD6B, OVGP1, OXSR1, PABIR2, PABIR3, PABPC5, PALLD, PAM, PAN3, PANK4, PARP9, PAWR, PCDH1, PCDH11X, PCDH11Y, PCDH8, PCDH9, PCLO, PCP4, PCTP, PDCD5, PDCD6IP, PDE10A, PDE4B, PDE6C, PDE7B, PDIA6, PDP1, PDS5A, PEG3, PGM2L1, PHEX, PHTF2, PI15, PICALM, PIGH, PIK3CB, PIK3R1, PIK3R3, PIM3, PIP5K1B, PKHD1, PLA2G4A, PLEKHG3, PLIN5, PLXNA4, PLXND1, PMAIP1, POC5, POGLUT1, POLE, POLE4, POLR1G, POMGNT1, POU2F1, PPARG, PPIP5K2, PPM1A, PPP1R12A, PPP1R36, PPP1R3E, PPP2R2D, PPP2R5C, PPP3R2, PPP4C, PREX2, PRICKLE1, PRKCB, PRKCH, PRPF3, PRPF38A, PRPF40A, PSG1, PSMD1, PSMD12, PSMD3, PSMD5, PSME4, PTCH1, PTEN, PTPN22, PTPRG, PURB, PVR, PXDN, PXYLP1, PYGO1, PYROXD1, R3HDM1, RAB39A, RAB39B, RAB5A, RABGAP1L, RAD21, RAD23B, RALA, RANBP3L, RAP1B, RARB, RASA2, RASAL2, RBFOX2, RBM12B, RBM27, RBM5, RBMS1, RBMX, RBMXL1, REPS1, REV3L, RFC3, RFPL1, RFX3, RGL3, RGS7, RGSL1, RHNO1, RHOQ, RIF1, RIMS2, RIOK1, RMP64, RNF139, RNF152, ROBO1, ROBO2, ROGDI, RPGRIP1L, RPL4, RPRD1B, RPRD2, RPS6KA1, RPS6KA3, RPTN, RSBN1, RSPRY1, RTF1, RYR2, SAMD8, SANBR, SAXO2, SCFD1, SCML2, SCN11A, SCN8A, SCUBE2, SEC24C, SEC24D, SEC62, SEL1L, SEMA6D, SENP1, SERF1A, SERF1B, SERINC1, SERTAD2, SESN3, SESTD1, SETD5, SETDB2, SF3B1, SFXN1, SGK1, SGK3, SH2D1B, SH2D3A, SHCBP1L, SIK3, SIKE1, SIN3A, SKI, SLC12A2, SLC16A9, SLC22A8, SLC23A2, SLC25A15, SLC25A36, SLC25A53, SLC2A13, SLC36A1, SLC36A4, SLC4A1, SLC4A10, SLC5A12, SLC6A5, SLC9A5, SLCO1A2, SLCO1C1, SLFN13, SMAD2, SMAD4, SMAD5, SMARCAD1, SMARCD3, SMCO1, SMG1, SMIM43, SMLR1, SMPX, SNCA, SNTG1, SNX18, SNX31, SOAT1, SOCS4, SOX1, SOX6, SPN, SPRED2, SRGAP3, SRP72, SRRM1, SRSF10, SRSF2, SRSF3, SRXN1, SSC4D, SSR1, ST3GAL6, ST8SIA1, STAG1, STARD4, STEAP4, STOX2, STRBP, STT3B, STXBP4, STYX, SULF1, SUZ12, SYCE1, SYCP2L, SYNCRIP, SYNE1, SYNJ2, SYT10, SYTL5, TAB3, TADA1, TAF1B, TAMM41, TANC2, TAOK3, TARDBP, TBX3, TCEA1, TCF21, TCF7, TCHH, TEKT1, TENM2, TENT2, TENT5A, TET2, TEX9, TFAP2A, TFEC, THAP1, THAP6, THAP9, THBS2, THOC1, TIMM22, TIMP2, TJP1, TLK1, TLR7, TM4SF19, TMEFF2, TMEM106B, TMEM107, TMEM117, TMEM132B, TMEM14B, TMEM165, TMEM167A, TMEM167B, TMEM245, TMEM260, TMEM44, TMEM68, TMEM97, TMEM98, TNFRSF10A, TNRC6A, TOGARAM1, TOMM20, TPBG, TPRG1, TRERF1, TRIM32, TRIM37, TRPM1, TRPM3, TRPM6, TSC2, TSC22D2, TSHR, TTLL6, TTLL7, TUBB1, TUSC3, TXNDC16, UBA6, UBE2G1, UBFD1, UBR1, UBR3, UBR7, UGDH, ULK2, UNC13C, UNC5C, UNC80, UQCC1, USO1, USP15, USP44, USP7, USP9X, VAPA, VCP, VPS13B, VPS41, VPS51, VPS53, VSTM4, VWA3B, VWA5B1, WASHC3, WBP11, WDFY3, WDR7, WDR93, WWC2, WWP1, XK, XPO4, XRRA1, YIPF4, YWHAE, ZBTB34, ZBTB35, ZC3H6, ZDBF2, ZDHHC2, ZFAT, ZHX3, ZIC3, ZNF154, ZNF211, ZNF233, ZNF264, ZNF276, ZNF280C, ZNF283, ZNF285, ZNF331, ZNF35, ZNF366, ZNF423, ZNF492, ZNF528, ZNF570, ZNF573, ZNF586, ZNF599, ZNF607, ZNF654, ZNF667, ZNF7, ZNF768, ZNF773, ZNF776, ZNF800, ZNF81, ZNF814, ZNF84, ZNF850, ZRANB2, ZSCAN1, ZSWIM8
